Source: Rummagene, which extracts columns of genes from supplementary tables. Genes are given as human symbols even where the study used another organism, and not in the table's order.

Genes (188): ACTN2, ANAPC11, APBB2, APOH, APPL2, AR, AREG, ARHGAP4, ARRB1, ARRB2, ATG5, ATP5PO, ATP7A, BAP1, BCL11A, BCL2, BMX, BPIFB1, BRCC3, CACNA1C, CACNA2D2, CARD11, CAV3, CCL19, CD4, CEACAM1, CFAP43, CFAP91, CISD1, CLOCK, CPAP, CPNE3, CTR9, ENAH, FASTKD3, FBXW7, FIBP, FZD1, FZD8, GFUS, GHRL, GMNN, GNG2, GPR142, H4C3, HAS2, HBZ, HHEX, HNRNPL, HOXA9, HSP90AA1, HSPA1B, ICAM1, ID2, IDE, IFNG, IL1A, IL33, INHBC, INSL3, ITGB6, ITPKA, JARID2, JUND, KCNH1, KCNJ4, KIFC3, KRTAP1-1, L3MBTL2, LAG3, LATS1, LILRA5, LIN28A, LRP1, LRRN3, MAGEA3, MAP2K3, MAPK1, MBP, MCRIP1, MECR, MKNK1, MKRN3, MMAB, MNT, MPO, MYO1C, NAB2, NDFIP1, NGFR, NIPAL4, NOD2, NOS1AP, NPR2, NR1D1, NR2C2, NUP133, NXT2, ORMDL3, P2RY12, PAK3, PAX7, PDE2A, PDPK1, PDZD4, PHF1, PIK3CD, PKD2L1, PLA2G1B, PLCG1, PLEKHM1, PLP2, PLVAP, POLE3, PPBP, PPM1A, PRKCB, PRKCQ, PRKD1, PRMT1, PRPF40A, PRSS3, PSMC3, PTAFR, PTEN, PTK2, PYCR1, RAB33B, RABEP2, RAC1, RAD23B, RAPGEF2, RARA, RASA2, RB1, RBP4, RELA, REST, RGS9BP, RHOU, RIPOR2, RNASE10, RNF26, RPL38, RREB1, RSPO2, SCGB1A1, SCN1B, SCT, SEMA7A, SERPINF2, SERPINI1, SGCD, SH3RF3, SHC1, SKP1, SLC11A1, SLC20A2, SLC22A4, SLC30A4, SLC39A10, SLC3A2, SLC9A1, SMPD2, SNAP25, SNX10, SOCS3, SPI1, STX1A, SURF1, SYDE1, SYT1, TBC1D7, TERT, THBS1, TMF1, TNRC6C, TRPC4, TRPV2, ULK2, UPF3A, VAV2, VGF, WASL, XRCC5, XRN1, ZNF217, ZNF622
Column: bt-30-1-98-supple2.xlsx-GO_BP-Unnamed_678

Genes (183): AACS, AIFM1, ALDH18A1, APC, APOBEC1, APOC3, APP, ARID4A, ATP6AP1, ATP6V0B, AXL, AZIN1, BAD, BBS4, BCL2, BRCA1, C1QTNF12, CACNA1D, CACNA2D1, CBFA2T3, CCL21, CCL3, CCNA2, CD14, CD2, CD3E, CD5, CD68, CD86, CENPN, CEP63, CLOCK, CSAD, CXCL10, DDX39B, DHX58, DMAP1, DYNC2I2, ECHDC1, EPCAM, FTHL17, FZD4, GAB2, GDAP1, GMIP, GPR88, GPRC5B, H2AC6, H3C1, H4C8, HCCS, HCN1, HNRNPU, HOXA10, HRH1, HSPB1, HSPD1, HYAL3, IFIH1, IFIT1B, IFNE, IFNGR1, IGFBP3, IHH, IHO1, IL1B, INHBE, INSM1, ISL1, ISL2, ITIH3, ITPR1, JPH4, JUN, JUP, KCNC1, KCNJ5, KCNK2, KHSRP, KIT, KLK14, KLK7, KMT2E, LAIR1, LDLR, LINGO1, LRP2, MAD1L1, MAP2K5, MAP3K6, MAPK3, MAPT, MAVS, METTL14, MIEF1, MYO5A, NBN, NEK5, NKX2-2, NPR3, NRP1, NSDHL, OTULIN, PALM, PARVA, PDE4A, PDXP, PECAM1, PHF23, PIEZO1, PIK3R1, PINK1, PLCG1, PLSCR1, PLXNA2, POLR3D, PPARG, PPIL3, PRKACB, PRKCA, PRKCQ, PSMC4, PSPC1, RAC2, RALB, RASGRF1, RBM15B, RDH11, REN, RET, RGS8, RIN3, ROCK2, RPS27L, RPS7, RSPO4, S100A6, SBK2, SCTR, SEMA3E, SERPINA1, SERPINB13, SERPIND1, SHARPIN, SHB, SLC22A5, SLC25A1, SLC34A1, SLC5A5, SLC9A2, SMAD1, SMAD5, SNAI1, SNIP1, SPAG6, SPTAN1, STX3, SYNJ2BP, SYT4, TCAF1, TFDP1, THBS2, TNF, TNFSF4, TRPC5, TSNAX, TSPOAP1, UBE2K, UBL5, UNC119, UPF1, USP14, USP47, VAMP2, VEGFA, VIP, WDR48, WNT3A, XAF1, XIAP, YY1, ZBP1, ZNF224
Column: bt-30-1-98-supple2.xlsx-GO_BP-Unnamed_679

Genes (190): ACD, ACSS2, AFAP1L2, ANGPTL4, APP, AREG, ARHGEF1, ARRB1, ATP7A, ATP7B, ATR, BCAT1, BCL11B, BPI, BRK1, CAB39, CACNB2, CALCR, CAPRIN2, CBL, CCDC8, CCL19, CCL3L3, CCNF, CCR2, CCRL2, CD19, CD1D, CD33, CD38, CD46, CD6, CD79B, CFI, CFLAR, COLEC12, CPSF1, CSNK1G1, CX3CL1, CYP4F12, DCAF1, DOCK7, ECT2L, EIF2AK4, EIF4EBP3, ENOPH1, ERAP1, ERRFI1, F11R, FAM13B, FFAR4, FOXH1, FZD6, GORASP1, H2AC4, H3C4, H4C2, HCFC1, HCK, HDAC9, HMGB1, HOXA11, HPGD, HSD17B3, HSPA9, HSPG2, HTR1B, HTRA1, ID3, IFNA2, IFNGR2, IGFBP5, IL17RD, IL1A, IL1RAP, INS, INSR, ITCH, ITGA1, ITIH4, ITPR2, KARS1, KCNC2, KCNJ6, KDM5A, KRAS, KRTAP9-9, LEP, LGR4, LRP4, LRP8, MAG, MAGI2, MAPK1, MAPK11, METTL2A, MMP28, MYOD1, NBAS, NCF2, NKX6-1, NPY2R, NRDE2, NUP85, PAGR1, PAM, PCGF2, PCID2, PCM1, PDCD5, PDE4A, PDE6A, PI3, PIK3R2, PKIA, PLCB2, PLEKHF1, PLIN5, PLOD3, PLXNA1, PML, PPP3CA, PRKCA, PRKCD, PRKCZ, PRKDC, PRKX, PSMC5, PTEN, PTOV1, PURA, RAD9A, RANBP2, RASGRF2, REG1A, REPS2, REST, RFC1, RFX3, RGN, RHOG, RNF14, RPTOR, RRN3, RXRA, S100A13, S100A14, S1PR2, SDC1, SERPINI2, SFRP4, SHC1, SLC17A7, SLC30A1, SLC6A1, SLC9A3, SLIT3, SLPI, SMAD4, SNCA, SPOCK2, SRC, SRR, SSH1, STAM, STAT3, STX4, SV2A, SYT15, TAP1, TAS2R42, TBC1D26, TESMIN, TF, TFDP2, THBS4, TLX1, TNFAIP1, TRABD2B, TRPC6, TRPV4, TSPY1, TWSG1, UBASH3B, USP14, USP17L2, VIL1, VLDLR, ZAN, ZNF91
Column: bt-30-1-98-supple2.xlsx-GO_BP-Unnamed_680

Genes (186): ANXA3, ARRB2, ARSB, ARVCF, BAG1, BAG5, BAG6, BCAN, BCAP29, BCL2L1, BMERB1, BMP4, BRAF, BTG2, C1QL4, CACNB3, CASP2, CAV1, CAVIN4, CCN1, CD22, CD4, CDC23, CDK5R1, CEP70, CLSTN3, CREB3L1, CUL7, DAZ3, DENND1C, DIXDC1, DLG5, DMAP1, DOK5, EIF3A, EIF4H, EPPK1, EXOSC9, FEZF2, FGD6, FGF19, FSCN1, FXYD7, GET4, GFRAL, GHRL, GPR141, GPSM2, H3C3, H4C5, HCK, HMGCR, HORMAD1, HOXB1, HPN, HRH4, HSD17B4, HSPB1, HTR2A, IFI16, IFNW1, IL1B, IL2, IL38, INSIG2, INSM1, ITGA4, ITGA6, ITM2A, ITPR1, ITPR3, KCNA5, KCNJ8, KRT12, KRTAP4-6, LAMP1, LATS1, LGALS1, LHX4, LILRA5, LTK, MACIR, MARF1, MAS1, MIA3, MLXIPL, MRPS34, MTMR9, MYDGF, MYOG, NCF4, NCOR1, NDST1, NDUFA12, NNAT, NRDC, OXSR1, PARD6A, PDCD2, PDCD5, PDE4B, PDE6C, PHOX2B, PIM1, PKDCC, PLA2G1B, PLA2G6, PLA2G7, PLCB3, PLEKHA1, PLXNA2, PMP22, POLB, PPP3CB, PRCP, PRDM1, PRKAG1, PRKCD, PRKG1, PRKN, PRODH2, PRTN3, PSMC5, PTH, PTN, RAD9A, RAF1, RARRES2, RBP4, REEP6, RFC2, RGS10, RGS2, RHOF, RNASEH2B, RNF20, RYR2, S100B, SDC2, SEC24D, SERPINA4, SERPINF1, SETD4, SH3RF1, SH3RF3, SHH, SIX1, SLC17A6, SLC30A2, SLC6A3, SLC9A5, SLPI, SMAD1, SMARCA4, SMYD3, SNAP29, SRP14, STK40, STXBP1, SUV39H1, TAP2, TARM1, TESPA1, TGFB1, THY1, TLR9, TLX2, TMEM126B, TMPRSS11A, TNFAIP3, TRIM25, TRIM44, TRIM67, TRPM2, TSLIG1, TTK, TYRO3, UNC93B1, USP50, VTN, WARS1, XPO4, XRN1, ZACN, ZBTB16, ZC3H12A
Column: bt-30-1-98-supple2.xlsx-GO_BP-Unnamed_681

Genes (183): ACADL, ACTN3, ADAMTS12, AKIRIN2, APC, APOA1, APOD, AREG, ARHGDIA, ATP7A, AXL, AZU1, BAD, BAG4, BCL2, BEX4, BLM, BOLL, BRK1, CACNG7, CALM1, CASP3, CAV1, CAV2, CD7, CDA, CEP85, CHRNA10, CLEC6A, CPLANE1, CPNE6, CSRP3, CTSF, CXCL12, CXCR4, DAZ2, DCP1A, DCPH1, DTNBP1, DUSP26, EIF3B, FAS, FGFBP1, FXYD6, GPR52, H3C6, H4C13, HCLS1, HCN3, HNRNPM, HOXA1, HOXB2, HRAS, HSD17B12, HSP90AA1, ID1, ID4, IFI27, IFNB1, IGBP1, IL17RC, IL1R1, IL2, IL27RA, IL2RB, INSR, ISL1, ITGA5, ITPR2, JAK2, KALRN, KCNB1, KCNE1, KCNJ9, KCNK10, KDR, KRTAP2-1, LAMP2, LYN, MAN2A1, MAPK1, MAPK10, MCL1, MEN1, MID1IP1, MSH2, MTFR1L, MUL1, NALF1, NCKAP1L, NCOR2, NDUFA12, NEDD9, NEURL1, NME1, NR1H4, NRARP, NTRK3, NUAK1, NUP214, OR56B1, PAWR, PBX1, PDE6D, PECAM1, PF4, PIN1, PLA2G10, PLCG1, PLXNB1, POLD1, POLE3, POR, PPIA, PPP3R1, PRRX1, PSTPIP1, PTHLH, PUM1, RAB6C, RAD17, RAP1A, RARA, RASSF5, RFC3, RGN, RGS2, RHEB, RHOT2, RNF113A, RNF4, RSAD2, RTN4RL2, SCGB1A1, SDC2, SERPINB5, SFTPD, SH3GLB1, SHOX2, SIX3, SKOR1, SLC10A1, SLC30A3, SLC6A4, SLCO4C1, SLF2, SLFN14, SMAD2, SMAD5, SMARCB1, SMPD1, SMPD3, SNAI2, SNAP91, SNX15, SNX9, SORL1, SPATA31A3, STAT5B, STXBP2, TAPBP, TARBP2, TFEB, THY1, TIE1, TMED9, TMEM259, TNFRSF1B, TOMM7, TRIM25, TRPV4, TSPAN31, UBAC2, UBASH3A, UBE2D4, UCHL5, USP28, VPS52, WARS1, WASF1, WDR1, WNT3, WNT5A
Column: bt-30-1-98-supple2.xlsx-GO_BP-Unnamed_682

Genes (183): AAAS, ACP4, ACVR1, AIFM1, APOA2, APP, ASIC3, ATF4, ATP2B4, B2M, B9D2, BAG3, BAIAP2L1, BCL2, BCL2L1, BECN2, BMP6, BNIP3, BRSK2, BSPRY, BTG2, CACNA1G, CAV3, CD28, CD36, CD8A, CEP57, CEP72, CNTN2, CRISPLD1, CXCL8, DCDC1, DCDC2, DDIT4, DEPTOR, DNAJB9, DOK5, DTNBP1, DUOXA1, EIF3C, ERRFI1, FXYD5, FYCO1, GPIHBP1, H3C11, H4C7, HDAC1, HEXB, HOXA2, HOXB3, HPX, HRG, HSD17B11, HSP90AB1, HSP90B1, HSPA1A, IGF1, IKBKB, IL1RAP, IL2RG, IRAK1, IRGM, IRX1, ITGA1, ITGAM, ITPR3, JUP, KCNC2, KCNE2, KCNJ10, KIF14, KISS1, LBP, LGR4, LHX1, LILRA5, LPIN2, MAGEL2, MAK, MAP1B, MAPK1, MAPK3, MFAP4, MPHOSPH8, MX1, NCOA3, NEIL1, NEK1, NLRP12, NME2, NOG, NRROS, NUB1, NXF3, OR8G3, PAX6, PCDH8, PCNA, PDGFC, PGF, PIRT, PKD1, PLCG1, PLCG2, PLXNB3, PODXL, POLG, PPME1, PRODH, PROX1, PSENEN, PSMC6, PTAFR, PTGFR, PTPN1, RAB7A, RAD21, RAP1B, RARS1, RBM15, RDX, REN, RFC4, RGPD3, RGS20, RGS4, RIPK1, RIT2, RNF112, RNF6, RUFY1, SALL2, SAPCD2, SDC4, SEMA7A, SERPINB3, SERPINB6, SERTAD2, SKI, SLC10A2, SLC12A6, SLC15A5, SLC27A1, SLC30A4, SLC35B2, SLFN11, SMAD3, SMARCA4, SMPD1, SMPD2, SNX11, SOX7, SOX9, SPATA31A5, SPOPL, STAB2, STAT6, STK26, STMN1, STXBP3, SV2A, TBP, TBX20, THAP1, TIAM1, TIPE2, TLR10, TLR3, TLR9, TMEM259, TMPRSS7, TMSB4X, TNN, TRAF7, TREM2, UMOD, UVSSA, UXT, VSIR, WNT7B, WNT9A, WT1, ZNF335
Column: bt-30-1-98-supple2.xlsx-GO_BP-Unnamed_683

Genes (178): AACS, ACER2, ADGRB1, AKIRIN1, ALOXE3, AMBRA1, ANAPC5, ANXA5, APOA1, APOE, ARHGAP15, BCAT1, BCL6, BMI1, BMP7, BNIP3L, BST1, CABP2, CACNA2D1, CACNA2D4, CADPS2, CAPN1, CASP3, CD8A, CD8B, CDC42, CENPS, CLEC11A, COL14A1, CUBN, CXCR1, DDX60, DERL3, DMRTA2, DYNLL1, EIF3D, EPM2A, FBLL1, FXR1, FXYD4, GMFG, GNL3L, GRAP2, H3C8, H4C14, HAP1, HAVCR2, HDGFL3, HELLS, HOXA3, HOXB4, HRAS, HSD17B14, HSPA1B, HYAL1, IFNG, IFT88, IGF1, IL1B, IL1RN, IL33, IL33R, IL4, INSYN1, INTS13, IST1, ITGA2, ITGA6, ITGAV, JAK2, KCNA1, KCNE1, KCNJ11, KIT, LCK, LDLR, LEPROT, LGMN, LIF, MAP2K1, MAP3K20, MAP6, MAPK3, MAPK6, MAPK8, MDM2, MFGE8, MX2, NANOS3, NBL1, NEK2, NELFE, NIBAN2, NLRP12, NOTCH1, NR2E1, NXF2, PARP16, PCBP4, PCK1, PDGFC, PGK1, PKD2, PLCG2, PML, POLH, POU4F1, PRAM1, PRKD1, PRMT2, PRMT6, PROK1, PRSS48, PSMC6, PTCH1, PTH, PTPN2, RAB7B, RAD51, RASGRF1, RBPJ, RDX, REST, RET, RFC5, RNF113A, ROBO2, RUNX1, SAFB2, SALL1, SCAMP1, SDF2, SEC16A, SEC61A1, SERPINE2, SGK1, SHARPIN, SKIL, SLC11A1, SLC38A2, SLC8A1, SMAD4, SMC6, SMPD2, SNCA, SNX9, SOX18, SPTA1, SQSTM1, STK10, STK11, STS, SUFU, TMEM38A, TMEM91, TMX4, TNF, TPCN1, TRAF2, TRAPPC12, TRAPPC9, TREM2, TRIM27, TRPC1, TSPY3, TWIST1, UNC5A, USP29, USP44, USP7, UTP14C, VWC2, WASF1, WNT11, YWHAE, YY1, ZC3HAV1, ZNF335
Column: bt-30-1-98-supple2.xlsx-GO_BP-Unnamed_684

Genes (175): ADIPOQ, AHI1, ANAPC7, APEX1, APOE, APP, AREG, ARG1, ARHGEF11, ARHGEF2, ATP5PO, ATP6V1G2, ATRX, BAP1, BCL2L1, BCL2L2, BHLHE41, BMP2, BRWD1, C4BPA, CACNB2, CAPNS1, CCDC120, CCL28, CD19, CDC16, CDH1, CDKL4, CHD7, CLDN1, CRISPLD2, CXCR2, CYP26B1, CYREN, CYTL1, DDRGK1, DMRTA2, DPM3, EIF2AK2, EIF3F, F11R, FASLG, GALNT11, GMFG, H2AB3, H3C12, HAO2, HDAC9, HOXA4, HOXB5, HRC, HSPA8, HTR1B, IARS1, IFNA1, IFNG, IGFBP4, IHH, IL1RAP, IL2, IL4R, IRAK2, ITCH, ITGA2B, ITGB1, JUP, KCNJ12, KMT2B, LCN2, LEP, LIG4, LRRTM1, MAP2K1, MAP2K2, MAP2K7, MAP3K21, MAPK10, MAPK7, MAPT, MAS1, MAVS, MCPH1, MEF2C, MELTF, MFN2, MUC16, MYB, NCBP1, NCKAP1L, NCOA5, NDUFAF2, NEUROD6, NF1, NFATC2IP, NHLRC1, NLGN3, NMI, NMT2, NPY, OAZ3, P2RY12, PALB2, PCGF6, PDCD5, PDE6D, PFN2, PID1, PIK3C2A, PKHD1, PLD2, POLR2D, POU4F2, PRKACA, PRKAR1A, PRKCQ, PSMA2, PSMD1, PTEN, PTGS2, QDPR, RAD51C, RBM3, RELA, RGS2, RHAG, RHBDD1, RIF1, RNF103, RNF128, RNF185, ROCK1, RPS6KA5, RUNX1T1, S1PR4, SAV1, SBDS, SCN5A, SCT, SEC22B, SEMA4A, SEMA5A, SERPINB8, SH3GL1, SHISA6, SLC12A1, SLC26A5, SLC8A3, SMAD5, SNCA, SOAT1, SOX18, SOX8, SP1, SPTAN1, SPX, STIL, STX4, SUMO1, SURF4, TF, TGIF2, TIMM22, TNFAIP2, TNNC1, TRPC3, TRPM8, TRPV4, TSPY4, TUBB1, VAV1, WASL, WDPCP, XRCC5, YWHAG, ZFX
Column: bt-30-1-98-supple2.xlsx-GO_BP-Unnamed_685

Genes (175): ADGRE2, AIDA, APOA1, ARG2, ATP6V0A1, ATP7B, AUNIP, BCAS3, BCAT2, BCL2, BIRC2, BST2, C4BPB, CACNB3, CALM3, CASR, CCL5, CCNB1, CCNJ, CD46, CD8B, CDK1, CDK13, CEP78, CHFR, CHSY3, CREB3L1, CXCL10, DNAJC17, DOK2, DYNC1LI1, E2F8, EIF3G, ENHO, ERO1B, FGD3, FZD1, GRWD1, H3C10, HACD3, HDAC4, HFE, HOXA5, HOXB7, HRG, HTR2A, IFNA2, IFNK, IGF1R, IKBKB, IL2, IL2RA, IL5, IRS1, ITGA3, ITGB2, KARS1, KCNA5, KCNJ13, KDR, KIAA1586, KIF14, KITLG, LCP1, LFNG, LIMK1, LPXN, LSM7, MACROH2A1, MAD1L1, MAGEC2, MAP2K2, MAP2K3, MAP3K13, MAPK8, MC2R, MCIDAS, MDFIC, MEFV, MUL1, MYH2, NCK1, NDRG4, NECAB3, NGF, NKAP, NLRP12, NLRX1, NOLC1, NOTCH3, NPLOC4, NPRL3, NRXN1, OPN4, PAF1, PARP9, PCDHGA3, PCK2, PGF, PHLDB2, PIK3CA, PLAUR, PLCE1, PLSCR1, PNMA1, POMC, PRKACA, PRKCZ, PRNP, PROK2, PRSS51, PSMD2, PTGER2, RAB3D, RAB43, RAD51B, RBM4, RBPMS2, RELN, RFX2, RGS3, RGS9BP, RNF185, RNF31, RNF6, RORA, SAV1, SDC4, SEH1L, SEMA3F, SERPINB9, SFRP1, SHH, SHROOM2, SIX1, SLC12A2, SLC25A23, SLC35B2, SLC38A2, SLC9A1, SMAD6, SMARCD1, SMO, SOCS6, SOX4, SP100, SPATA2, SPTB, SRC, STXBP1, SYT3, TERF2IP, TEX15, TFAP2D, TFDP1, TMCO1, TNFAIP3, TNNT2, TRADD, TREM2, TRIB3, TRIM27, TRPC4, TSPY8, UCP1, UPF1, USP7, VCAM1, VILL, WDFY1, WNT4, YWHAG, ZCCHC3, ZFP36, ZNF35
Column: bt-30-1-98-supple2.xlsx-GO_BP-Unnamed_686

Genes (182): A1CF, ABRAXAS1, ACP6, ACVR1B, AGRN, AIM2, ANXA5, APOA2, APOB, AQP1, AR, ARAF, ARHGEF2, ARTN, ATAD2B, ATP6AP1, BDH2, BIN3, BMP7, BRIP1, BRSK2, C2CD5, CACNA2D2, CAMKMT, CASP5, CBX8, CCL11, CD40, CD46, CD83, CD99, CDC42, CDC73, CDK11B, CDK5RAP2, CEACAM16, CFAP298, CITED1, COL20A1, CPLX4, CTU2, CXCR4, DNAH7, DUSP26, EIF2AK2, EIF3H, ERBIN, ERCC6L2, FANK1, FASLG, FCHSD1, FEZ2, FIGNL1, FZD7, GAL, GID4, H3C2, H4C9, HERC2, HGF, HIF1AN, HOXA7, HOXB9, HSF1, HTR2B, IFNA4, IFNG, IGF1, IGF2, IL1B, IL33R, IL38, IL4, IL6, ING4, INS, ITCH, ITGA4, ITIH6, KCNB1, KCNJ14, KISS1, KRAS, L3MBTL2, LCP2, LGALS3, LLGL1, LOC102724197, MAP1LC3B, MAP2K5, MAP3K1, MAPK9, MAPKAPK2, MECP2, MYO1C, NGFR, NLE1, NLGN3, NLRP12, NPTX1, NRXN2, NUCLEOLIN, P2RY12, P3H1, PAF1, PAPPA2, PARD3, PARD6A, PDE4D, PDE6B, PFKM, PHB1, PIK3CB, PLN, POR, PPP1R3B, PPP1R3G, PRDM1, PRKACB, PRMT1, PSMD3, PTPN11, RAET1G, RAN, RARS1, REL, REN, RESF1, RFPL1, RFX3, RGS2, RGS4, RIPK1, RORB, RPA1, RTN4R, SCARB1, SELENOP, SEM1, SERPINB10, SFRP2, SKI, SLAMF8, SLC12A3, SLC37A1, SLC39A7, SLX1B, SMAD7, SMAP1, SMO, SNAP25, SPTBN1, SRC, SRD5A1, SRP9, STXBP2, TACSTD2, TEX14, TFDP2, TMPRSS5, TNNI3, TP53, TP63, TRIAP1, TRIM68, TRPC5, TSG101, TSLP, UCP2, UGT1A1, UQCC2, USP37, USP50, VAMP1, VAMP7, VCL, VPS13C, WNT4, ZBTB16, ZDHHC13, ZFYVE1, ZNF16
Column: bt-30-1-98-supple2.xlsx-GO_BP-Unnamed_687

Genes (180): ACTB, ACTN4, AGRN, APBB1, APOA4, APOE, APP, AQP1, ATP1B1, ATP6AP1, BCKDHA, BCL9, BIRC3, BIRC6, BIRC7, BMP2, BMP4, BNIP3L, BTRC, C3, CALB1, CASP3, CASP8, CCL14, CDC5L, CLIC6, COXFA4L2, CRADD, CXCR5, DEF8, DHFR, DNAJC3, EIF3I, EXOSC5, EZR, FANCM, FASTKD1, FBXO31, FEZ1, H3C1, HES1, HOXA9, HTR2C, IFNA5, IFT20, IGBP1, IGFBP3, IL13, IL2, IL4, IL4R, INSL3, ISL1, ITGA5, ITGB1BP1, ITPKB, KCNA2, KCNC2, KCNJ15, KIF14, KIT, KRT4, LARS1, LATS1, LDLR, LGALS9, LHX5, MAP2K1, MAP2K6, MAP3K12, MAP3K3, MAPK1, MARVELD3, MEF2A, MEIKIN, MIP, MRNIP, MS4A1, MTM1, MYO10, NABP2, NCMAP, NDFIP2, NEDD4, NLGN3, NME5, NPTX2, NR0B2, NRG1, NUP37, OR14A2, OSMR, OTOF, PCNP, PCYOX1, PGA5, PHF1, PHLDB2, PIGP, PIM1, PITPNM1, POU1F1, PPARD, PRDX6, PRKACB, PRKACG, PRKAR2B, PRLR, PSEN1, PSPC1, PTPN1, PTPRA, PTTG1, RANBP1, RCC2, RELA, RHEB, RHOD, RIF1, RIT2, RLN1, ROBO1, ROBO4, RORC, RPA2, RPGRIP1, RUNX1, RUNX3, SAP130, SEL1L, SEMA4A, SEMA5B, SEMA7A, SERPINF2, SERPINI1, SETD6, SETDB2, SHKBP1, SIDT2, SLAMF8, SLC12A4, SLC16A1, SLC26A4, SLC26A6, SLC27A1, SLC35D3, SLF1, SLMAP, SMAD9, SMCP, SNCA, SOCS7, SPTBN2, SREBF1, SRPK1, SRPX, ST8SIA6, STK17B, STMN3, STXBP3, SYK, TEX12, TFRC, THEMIS2, TICAM2, TLR9, TOLLIP, TP53BP2, TRPC6, TTC3, UCP3, UPF1, USP8, VAMP2, VMP1, WASHC5, WEE2, ZFP36L1, ZNF148, ZNF335
Column: bt-30-1-98-supple2.xlsx-GO_BP-Unnamed_688

Genes (179): ABCG1, APOA2, APOBEC1, APOE, APPL2, ATP1B2, ATP6V1F, ATP8A2, ATR, ATXN3, AVPI1, BCCIP, BDNF, BST1, C3AR1, CALB2, CCDC3, CCL19, CCM2, CD14, CD22, CD36, CD40LG, CDC25B, CDC42, CEACAM6, CHRD, CNGB3, COL23A1, COLEC12, CTAGE6, DNAJA1, DOC2B, DUS3L, EHD4, EIF3J, FRMD7, FTO, GLTP, GOLPH3, H3C4, HASPIN, HAVCR2, HMBOX1, HOMER3, HOXA10, HOXC4, HSF1, IARS1, IFNA6, IFT52, IGF1R, IGFBP4, IK, IL10, IL16, IL2RA, IL5, IMMP2L, ING5, INSR, ITGA1, ITGA9, JAK2, KCNA5, KCNC4, KCNJ11, KCNJ16, KCNJ8, KDM4A, KLF4, KLKB1, KNSTRN, KRT6A, LEP, LIF, LMOD3, LMX1A, LRP8, MAF, MAP2K7, MAP3K4, MAP3K7, MAPK1, MAPK3, MDFI, MEF2C, METTL3, MFHAS1, MTMR4, MTNR1B, MYLK3, NDRG4, NEO1, NFKBIZ, NHEJ1, NLRC5, NRG1, PACSIN1, PARVA, PCARE, PCNT, PDGFRA, PGC, PHF10, PIK3CA, PIK3CG, PINK1, PIP4K2C, PLK1, PML, POLR3B, POU2AF1, PPARG, PRDM14, PRR11, PSMD4, PSPN, PTH, PTK2, PTPN2, PTPRE, RAB7A, RASA1, RET, RGS2, RLN2, RNASEL, RNF26, ROBO2, ROS1, RPA3, RPE65, SCPEP1, SDK2, SEMA3G, SERPINB13, SFRP1, SHANK1, SLC11A2, SLC13A1, SLC25A33, SLC34A1, SLC8B1, SLX1A, SOCS1, SORL1, SOX9, SPACA1, SPANXB1, SRC, SRPK2, SSH1, STAR, STAT3, STK17A, STOX2, STRA8, TBC1D4, TEX11, TGFA, TIFAB, TLR9, TMED9, TMX3, TNFSF10, TP73, TREM2, TRIB3, TRPM2, UBE2J1, USP13, USP17L24, UTRN, VAMP7, VCPKMT, ZAN, ZP2, ZSWIM4
Column: bt-30-1-98-supple2.xlsx-GO_BP-Unnamed_689

Genes (179): ACD, ADAMTS9, ALOXE3, ANXA6, APOB, ATP1A1, ATP7A, AZI2, BCL2L1, BCL3, BCL6, BDKRB1, BMP4, BMP5, BRCA1, BRSK2, BTK, C5, CALR, CBFB, CCL24, CCN1, CD27, CD44, CD5L, CDC25C, CDC6, CHMP6, CTTNBP2, CXCL10, CXCR4, DCTPP1, DERL1, DLL4, DNAJA1, DOC2A, DRAXIN, DUSP22, DYRK3, EDA2R, EHD3, EIF2AK2, EIF4ENIF1, EIF4G3, ELOVL4, EPS8L1, EXOC4, GNG13, GOLM1, GUCA1C, H3C3, HDAC10, HMGN3, HOMER1, HOXA11, HOXC10, HSPA1A, HUS1, HYAL2, IFNA7, IFNW1, IGF2, IGFBP5, IL11, IL4, IL6, IMPACT, INAVA, ISG20, ITGA2, ITGAL, ITPR3, JAK3, KCNK1, KCNK10, KCNQ1, KRAS, KRTAP1-5, LEPR, MAFG, MAIP1, MAP3K3, MAP3K5, MAP4K3, MAP7, MAPK3, MAPKAPK2, MCCC2, MCPH1, MEA1, MED1, MKLN1, MPHOSPH8, MUC1, MVB12A, MVB12B, NALF1, NANOS2, NBN, NCK2, NHLRC2, NKX3-1, NOP53, NRBP2, NRCAM, NUP133, OMG, OR6B2, PARD3, PARP9, PCNA, PDCD5, PDE7A, PDGFRB, PGM1, PHOX2A, PIK3CB, PIN1, PLN, PLXNA4, POU2F1, PPAN, PRKCA, PRM1, PRMT7, PSMD5, PSMF1, PTGS2, PTPN6, PTPRN, RAB1B, RAB40C, RAPGEF2, RB1, REXO4, RHOA, RHOH, RIPK2, RNF135, RPL23, RPS6KA1, RPS6KB1, SAA1, SAR1A, SASH3, SDR39U1, SEMA3F, SEMA5B, SEMA6D, SERPINI2, SFRP2, SH3RF1, SLC17A1, SLC1A2, SLC27A1, SLC6A20, SLIT2, SLIT3, SOX10, SOX9, SPANXA2, SULF2, SUPT6H, SYK, TGFB2, TMEM38A, TPR, TRIM21, TRIM62, TUBE1, USP17L5, USP53, VDAC1, WASHC3, WNT1, ZBTB3, ZC3H14, ZFP36L2, ZP3
Column: bt-30-1-98-supple2.xlsx-GO_BP-Unnamed_690

Genes (177): ACAA1, ACHE, ACP4, ACTA1, ADAMTS9, AJUBA, ANXA6, APOA4, APOBEC1, APOH, AQP6, ARF1, ATP13A3, ATP1A2, ATP1B3, ATR, B3GNT5, BAG6, BAIAP2L1, BCKDHB, BDKRB2, BEST1, BOLA2, BTN1A1, C5AR1, CALM1, CARD11, CASP4, CATSPER4, CCDC47, CCL1, CCN1, CCNB1IP1, CCNF, CCT3, CD22, CD28, CD38, CD47, CD6, CELF4, CHMP1A, CXCL5, CYP39A1, DCLRE1C, DDIT4, DEK, EGLN1, EIF5A2, ELOVL4, ELOVL5, ESPL1, FADD, FNBP1L, FTHL17, FZD5, GAL3ST2, GPAM, GRIPAP1, GRXCR1, H3C6, HELB, HGS, HIF1A, HIP1R, HOXB1, HOXC11, HSPA1B, HSPA2, IFNA8, IFT122, IGFBP3, IL13, IL4R, IL6R, ITGA5, ITGAM, JAGN1, JAK2, JUN, KARS1, KCNJ11, KCNK2, KRTAP3-1, LEF1, LEPROT, LFNG, LGR4, LMNA, LMX1B, LZTS2, MAK, MAP3K4, MAP3K5, MAPK7, MEN1, MKKS, MRPL58, MYC, MYOCD, NANOGP8, NCK1, NEIL1, NEK11, NEXN, NHERF1, NR1I3, NRL, PABPC4, PDE8A, PENK, PHB1, PHF23, PICK1, PIEZO1, PIK3CG, PIK3R2, PITX2, PLXNB3, POR, POU2F2, PPAT, PRC1, PRKCB, PRLR, PRM2, PROK2, PRR5L, PSMD5, PSMD7, PTPN11, RAB11FIP4, RAB17, RBBP8, REC8, RELN, RHEB, RHOA, RIOK2, RNF2, RNF5, RPS6KA3, RXRA, SERPINB7, SHLD2, SLC12A5, SLC15A5, SLC34A1, SLC38A1, SLC6A4, SNAI2, SOCS1, SP100, SPARC, SRF, SRSF1, SSB, STYXL1, SURF4, SYN1, TBL1XR1, THBS1, TMEM179B, TNFRSF11B, TREM2, TRPM4, TRPM8, TSSK6, TUBB8, UBA52, WDPCP, WDR93, WNK1, WNK4, WNT5A, XYLT1, ZDHHC21
Column: bt-30-1-98-supple2.xlsx-GO_BP-Unnamed_691

Genes (177): ACKR3, ACLY, ACTR5, ADIPOQ, AFDN, AKAP7, AKR1B10, ALKBH1, AMN, APP, ARB2A, AREG, ARL6, ATP1A3, ATP7A, ATP7B, ATP8B1, BARD1, BCAR1, BCAS3, BMP4, BMP5, BOC, BRAF, BRCC3, BRD2, BRSK1, BST2, C6, CALCA, CASP8, CASR, CCL3, CD27, CD53, CFC1, CHD8, CIAO3, CUL1, CUL4A, CYP27C1, DACT1, DDIT4, DTL, FBXL15, FIBP, FN3K, GADL1, GPR37L1, GRAP2, H3C11, H4C15, HIP1, HMGB1, HOXB2, HOXC13, HSPA5, HSPB1, IAPP, IDE, IFT46, IGFBP4, IGL, IKBKG, IL10, IL13RA2, IL5, IL6ST, INCA1, IREB2, ITGAV, ITGB2, KCNB1, KCND2, KCNK3, KCNMA1, KHK, KIFC2, KITLG, KL, KLHL24, KLK6, KRTAP3-2, LGALS1, MAP2K1, MAPKAPK3, MBTPS2, MEN1, MET, MIEF1, MORN2, MRPS35, MYOC, NADK, NAPA, NECAB1, NIN, NODAL, NR1H4, NRP1, NRTN, NSD3, NSUN4, OPRK1, OR2H2, OR52K1, PCM1, PDPK1, PHKA1, PIN1, PKD1, PLSCR3, PNMA1, POU3F2, POU4F2, POU5F1, PPBP, PPP3CB, PRKCA, PRKCD, PRKRIP1, PRNP, PSMA1, PSMD7, PSMD8, PSME3IP1, PXN, RASSF10, RBL1, RBMY1B, RBP1, RBX1, RC3H2, RGS7BP, RIPK1, RIT2, RNF20, ROBO1, RPS6KB1, RREB1, RXRB, RYR1, SCOC, SEMA5A, SH3RF3, SLAMF7, SLC20A1, SLC25A23, SLC38A2, SMARCA4, SMC1A, SPIRE1, SPP1, SRC, SRGAP2C, STAT1, SUV39H2, SYP, TARBP2, TBC1D10C, TBXAS1, TEC, TIE1, TNPO2, TRA2B, TRPC1, TRPV1, TUBB2B, TWIST1, TXLNG, UBB, UBE3B, ULK2, WDR35, WNT7B, XCL1, ZC3H12A
Column: bt-30-1-98-supple2.xlsx-GO_BP-Unnamed_692

Genes (179): AACS, ACAT1, ACP4, ACTG1, AGRN, AKAP5, APOB, AQP9, ARAF, ARID5B, ASPNAT, ASTL, ATAD5, ATF3, ATG101, ATP5IF1, ATP6V1B1, AVPI1, BDKRB1, BDNF, BIRC5, BMP6, BMP7, BRSK2, CANX, CAPN3, CAPRIN1, CASS4, CCL5, CD58, CD80, CDKL5, CHRDL1, CHST8, CNNM2, COQ9, CUL2, CUL4B, CX3CL1, CXCL9, DAZ4, DCAF10, DHX33, DNAJB11, DRAXIN, DUSP26, E2F8, EGLN1, ENHO, ENY2, FAM3B, FZR1, GADL1, GNL3L, GUF1, GZMB, H3C8, HES6, HMGB2, HOXB3, HOXD3, IDH1, IFNA10, IGF1, IGFBP5, IGLL1, IL12B, IL15, IL17RC, IL6, IL7, ITGAX, KCNB1, KCNMA1, KCNMB1, KLF4, KLK3, KRTAP9-2, LEPROT, LGALS3, LMOD3, MAPK11, MAX, MFGE8, MGMT, MYADM, NCF1, NDUFC2, NFE2L2, NLGN3, NLRC5, NOS1, NOX5, NR1D1, NR1D2, NTF3, NUSAP1, OR52I1, ORM1, P2RY13, PAF1, PAGR1, PCGF6, PCID2, PDE9A, PDGFD, PER2, PEX2, PHKA2, PKD1, PKD2, PLA1A, PLAT, PLSCR4, POU3F3, POU4F1, PRKCB, PRKCE, PRMT8, PROK2, PROX1, PSD, PSMA2, PSTPIP2, PTPN1, PTPRS, RASIP1, RBL2, RBMY1D, RENBP, RGS11, RHOF, RIC3, ROCK1, RPS6KA5, RRAGD, RTN4, RUBCN, RXRG, RYR2, SBDS, SFRP1, SH3GL3, SHFL, SHH, SHISA7, SLC20A2, SLC39A7, SRC, SREBF1, STAT2, STMND1, SYNGAP1, SYT1, TARS1, TEK, TFPI2, TFRC, TIPE3, TMEM67, TMIGD1, TNFRSF14, TRIM5, TRPC3, TTBK1, TWIST1, TYRO3, UBC, UBE2K, UNC79, VAMP2, VPS13C, VWC2L, WNK4, XBP1, XIAP, XYLT1, YWHAE, ZC3H12A
Column: bt-30-1-98-supple2.xlsx-GO_BP-Unnamed_693

Genes (177): ABRAXAS1, ACADM, ADTRP, AIM2, AIMP1, ASCL1, ASPNAT, AVPR2, BICD1, BIRC7, BMP7, BMPR1A, CALB1, CARD14, CASP6, CCN1, CCND1, CCR2, CD47, CD86, CDC123, CDH22, CFLAR, CIAPIN1, CLEC6A, CLTCL1, CREB3L3, CUL1, CUL4A, DDRGK1, DYNC1LI1, EDA2R, ELOVL5, FOXJ2, GORASP1, GPR87, GRAMD1C, H1-5, H3C12, HES2, HES5, HMOX1, HOXB4, HOXD4, HSP90AA1, HSPA9, ICAM1, IFI27, IFNA13, IGF2, IHH, IL15RA, IL18, IL36G, IL6R, IL7R, INO80, ITGAV, ITGB1, ITGB3, JAGN1, JKAMP, KCNC2, KCNJ3, KCNK2, KCNMB1, KCNQ1, KIT, KITLG, KRT76, LGALS9, LPL, LRTM2, LY6G6D, MACROH2A2, MAFK, MAP3K13, MAPKAPK5, MAZ, MEAK7, MFF, MGST2, MMP12, NBL1, NDFIP1, NEU1, NFKB1, NHERF1, NHERF4, NOS2, NTF4, NUP214, OR51D1, OXT, PAG1, PDE3A, PDGFC, PEX5, PGBD5, PHKB, PIH1D1, PKD2, PKM, PLAUR, PMEPA1, POLD1, POMK, POU3F2, POU4F1, POU4F2, PRKCE, PSEN1, PSMA3, PSMD8, PSMD9, PSPN, PSTPIP1, PTK2, PTX3, RAB25, RAB33B, RAPGEF6, RBM15, RBMY1E, RGS9, RIPK2, RNF8, ROCK1, ROGDI, ROS1, RXRA, RYR3, S100A9, SCIMP, SDCBP, SEMA3E, SERPINB6, SHISA9, SLC22A4, SLC33A1, SLX1A, SMAD4, SMC3, SOCS5, SORT1, SPAG16, SPCS3, SRD5A1, SREBF2, STAT3, STOML2, STRA6, STX1A, STXBP5L, SYT13, SYT4, TFDP3, TGFB1, TICAM2, TIGAR, TMCO1, TP53INP1, TRAPPC10, TRIP12, TRPM7, TSG101, TWNK, UBA7, UBB, VAMP7, VWC2L, WDR5B, WDR76, WNK3, XYLT2, YES1, YWHAH
Column: bt-30-1-98-supple2.xlsx-GO_BP-Unnamed_694

Genes (179): AASDHPPT, ABCE1, ACACA, ACADM, ACOT1, ACVR2A, ADGRB1, ADIPOQ, AIG1, ANAPC11, ANXA2, APP, ARF6, ARL3, ATP2B2, B2M, BATF3, BCL2, BCOR, BMI1, BMP7, BMP8A, BMPR2, BRCA1, BSPRY, CAAP1, CACNA1A, CALB2, CALCB, CAMK1D, CATSPER4, CCAR2, CCL19, CCP110, CD38, CD59, CDC73, CDK10, CDK5R1, CDK5RAP3, CPAP, CUL1, CUL3, CXCL12, CXCL8, DCLK1, DLL4, DNAJC30, DRGX, EIF2AK3, EIF2B4, EIPR1, EMC6, FADD, FAS, GPIHBP1, H3C10, HAVCR2, HES5, HMBOX1, HOXB5, HOXD8, HSP90AB1, HSPB1, IFIT1, IFNA14, IKBKB, IKBKE, IL16, IL17RC, IL6ST, ILK, ING3, ITGB2, ITPKB, ITPR1, KAT8, KCNC4, KCNJ5, KCNN1, KISS1, KLF11, KRTAP9-3, LIG4, LRP1, MAG, MAPKAP1, MC1R, MED1, MFHAS1, MGST1, MICB, MLH1, MMP14, NCK1, NCR1, NEURL1, NFKB1, NGF, NOS3, NR4A1, OXTR, PARD3, PCNT, PDE2A, PGLYRP4, PHIP, PHKG1, PICALM, PKNOX1, PLA2G1B, POLE4, POLG, POU4F2, PPARA, PRKD1, PRL, PROK2, PSMA4, PSMD9, PTN, PVR, RAB1A, RBMY1J, RELN, RMI1, RPL29, RPL5, RPS3, RXFP3, RYK, S100A10, S100A8, S100B, SELENOS, SERPINE2, SERPINF1, SERPINF2, SFRP2, SHH, SKA2, SLC11A1, SLC22A5, SMO, SMURF1, SNX6, SPX, SRP9, STAU1, STXBP1, SUMO1, SYK, SYT5, SYTL4, TAOK2, TCOF1, TGFB2, TH, TIGAR, TLR9, TMSB4Y, TNFRSF10B, TNFRSF19, TNFRSF8, TOMM22, TP53, TRNP1, TRPM4, TUT7, UBE2A, UBP1, USP17L2, WNK2, XAB2, ZAP70, ZC3H12D, ZDHHC13, ZFAND2A, ZNF668
Column: bt-30-1-98-supple2.xlsx-GO_BP-Unnamed_695

Genes (173): ACER2, ACOT6, ACSM3, ADAM17, ADPRS, AIM2, ARG1, ARHGEF2, ARSB, ASPHD2, ATM, AZIN1, AZU1, BAAT, BDNF, BID, BIRC5, BIRC7, BMP15, BMPR1A, CACNA1B, CALR, CD27, CD59, CD63, CELF4, CHD6, CNGB3, CUL1, DACT1, DNAL1, DPYSL5, EEFSEC, EGLN1, EIF2AK3, EIF2B3, EPPIN, ERRFI1, FMNL3, GEN1, GGNBP2, H3C2, HCAR2, HCN3, HLA-DMA, HOXB7, HOXD9, IFNA16, IL1B, IL25, IL38, IL7, IL9, INHA, INS, ITGB3, ITPR2, JAK2, JCHAIN, KCNJ10, KCNMA1, KCNN2, KDM2B, KDM6A, KHK, KIAA0319, KNG1, KRTAP9-8, LDB1, LGI1, LILRA5, LIN28A, LRP1, LRP2, MADD, MAIP1, MAPK12, MAPKAPK2, MDK, MESP1, MIB1, MID1, MLH1, MME, MOG, NDST1, NECTIN2, NEIL1, NGFR, NME2, NPR3, NSD3, NSUN4, NTRK1, NUPR2, ONECUT1, OR52A5, P2RX4, PFN1, PHACTR4, PHKG2, PIF1, PIGR, PKN2, PKP2, PLA2G2A, PLK1, POMC, POU4F2, PPARD, PRKAG2, PRKCH, PRLR, PROX1, PSMD10, PSMG2, QDPR, RAB2B, RAB34, RAD23A, RBPJ, RDX, RHOH, RIOK3, RNF128, RNF31, ROBO1, ROCK2, RPL11, RPS27A, RPS6KB1, RTP2, S100A9, SAFB, SEMA7A, SHOX2, SLC46A2, SLC66A1, SLC6A1, SLN, SMPD1, SMPD3, SMURF1, SOX6, SPSB3, SREBF1, SRP14, SRSF1, SUDS3, SUPT4H1, SVBP, TAC1, TCN1, THBS1, THRSP, THY1, TNFRSF10A, TNFSF8, TP53BP2, TRABD2B, TUBD1, TXN, UBE2B, UCP1, WDR74, WNT16, WRNIP1, ZBTB16, ZDHHC16, ZDHHC21, ZFHX4, ZKSCAN3, ZNF335
Column: bt-30-1-98-supple2.xlsx-GO_BP-Unnamed_696

Genes (176): ACER2, APOA1, ARF1, ARF4, ARHGEF6, ASCL2, ATP13A3, ATRX, BAK1, BCL2L1, BGLAP, BRK1, BTK, C1QBP, CACNA1C, CATSPERB, CAV1, CD14, CD200, CD68, CDHR1, CHP2, CPTP, CREB3L2, CSRNP3, CX3CL1, CXCL16, CXCR2, CYP26C1, DEPDC1, DISP3, EGLN1, EHMT1, EIF2B2, FAS, FASLG, FBXL20, FEZF1, FFAR4, FXYD1, FZR1, GABBR2, GET4, GFRAL, H4C1, HAVCR2, HCLS1, HDAC8, HLA-DMB, HOOK3, HOXA2, HOXB9, HOXD10, HSP90AB1, IFNA17, IFNG, IL17RB, IL18RAP, IL1R1, IL33, IL7R, INHBA, INSR, IP6K2, IPO5, IQGAP1, ITGB4, ITM2A, ITPR3, JUN, KCNJ11, KCNN3, KCTD17, KCTD8, KIAA1191, KIF5B, KLF5, KRTAP17-1, LATS1, LIME1, LIN28B, LRIG2, LRP2, LRP4, LRRC14, LYZL6, MAK, MAP3K7, MAP4K4, MAPK1, MECP2, METTL3, MIF, MMP14, MTSS2, MUL1, MYO18A, NDEL1, NDUFS3, NECAB1, NKX2-1, NKX3-1, NKX3-2, NOTCH2, NTF3, NTRK2, NUP43, OR51B6, OTUD4, P2RX7, PARD3, PDE4D, PFN2, PHOX2B, PIP, PIWIL2, PLA2G5, PLCD1, POR, POU4F3, PPARG, PPP1R9B, PSAP, PSMA5, PSMD10, PSMD11, PSMF1, RAB13, RAB25, RAD23B, RECQL5, RILP, ROCK1, ROCK2, RPS7, RRAS, RTN4, RXRA, S100A8, SAA1, SDHAF3, SEMA3G, SERPINB3, SERPINE2, SETD3, SH3GL1, SHISA7, SLC6A20, SLC6A4, SLIT1, SMARCAD1, SMC6, SMO, SNAP25, SNCA, SPDL1, SRP19, SST, SUPT5H, TESC, TIA1, TICAM2, TMCO1, TMPRSS13, TP73, TUBE1, TXNDC17, UBE2D1, UBTFL1, UCP2, VAV2, VDR, ZC3H12A, ZNF503, ZP3, ZW10
Column: bt-30-1-98-supple2.xlsx-GO_BP-Unnamed_697

Genes (176): ABITRAM, ADAMTS12, ADAMTS3, AIMP2, APBB1, APOD, APP, AQP1, ARG1, ATRX, ATXN3, BARD1, BCL11B, BMP8A, BMPR2, C1QBP, C3, CACNA1D, CALCA, CALCR, CAV2, CD34, CD36, CEACAM1, CFAP69, CHMP1A, CHP2, CHST8, CTC1, DISP1, DMRTA2, DYNLRB2, DYNLT1, EEA1, EIF2B5, EIF3E, ENY2, FURIN, GNPAT, H4C4, HAVCR2, HFE, HLA-DRA, HOXA5, HOXD13, HSPD1, HTR2A, ID1, IFNA21, IKBKB, IKBKG, IL12B, IL17RC, IL2, IL27RA, IL36R, INA, ING5, INHBB, ITGB5, KARS1, KCNA1, KCNK3, KCNN4, KDR, KLF4, KMT2E, KRAS, LAMTOR1, LGMN, LHX9, LIMA1, LIME1, LMO1, LRFN4, LRP4, LRP6, LYAR, MALRD1, MAP1A, MAP4K4, MAPK3, MED1, MEF2A, MIA3, MME, MPL, MRGPRG, MSMO1, NANOS1, NEDD4, NKX6-1, NLE1, NLRC4, NOG, NRP1, NTF4, NTRK3, NUP107, OR51M1, OTUB1, P2RY12, PARP14, PELI1, PIF1, PIN1, PIP5K1A, PITPNA, PKN1, PLAUR, PLCG1, PML, PNP, POU3F3, PPARG, PPEF1, PPP1R10, PRAMEF12, PREPL, PSEN1, PSMA6, PSMC2, PSRC1, PTPN11, PUM1, RAB29, RAD51, RAG1, RBPJ, RELN, RFPL1, RHCG, RNASE9, RPL11, RPL3, RPS27A, RYK, S100A9, SAMD5, SBF1, SCN1B, SCO1, SCX, SELENON, SEMA6A, SERPINA1, SFTPA1, SH3GL2, SLC41A3, SLURP1, SNCA, SOD1, SRP54, SSTR1, SUPT6H, TAL1, TAOK3, TBC1D4, TCN1, TLR1, TMEM59, TMEM63A, TNF, TOP6BL, TPGS1, TRPM4, TYROBP, UBE2D2, UBE2D4, UCP3, USP14, USP5, VEGFA, VIP, ZMIZ1, ZNF613
Column: bt-30-1-98-supple2.xlsx-GO_BP-Unnamed_698

Paper: PMC8724844 (part 115 of 138)
